Paper: PMC12807982
Source: Rummagene, which extracts columns of genes from supplementary tables. Genes are given as human symbols even where the study used another organism, and not in the table's order.

Column: Table1.docx-0-Name
Genes (8): FGF17, RHBDL3, LRRC4C, HOXC5, AXIN2, EFCAB6, FOXD4L1, GAS2
